Source: Rummagene, which extracts columns of genes from supplementary tables. Genes are given as human symbols even where the study used another organism, and not in the table's order.

Genes (5): C4BPA ABCA1 ACAT2 CC2D1A CAPN5
Column: 43856_2023_Article_294.nxml--Input_disease_biomarkers
Caption: that generates better performance: backward feature elimination followed by exhaustive feature selection (See Table **3**)  Input disease biomarkers for machine learningSTK11TGM3UCHL1UGP2VASPpCLDN14

Genes (6): FLOT1 ERBB2 FAM151A FABP3 GALNT7 FUT6
Column: 43856_2023_Article_294.nxml--Unnamed_1
Caption: that generates better performance: backward feature elimination followed by exhaustive feature selection (See Table **3**)  Input disease biomarkers for machine learningSTK11TGM3UCHL1UGP2VASPpCLDN14

Genes (5): IGF1 NCCRP1 KLK10 ITCH IDE
Column: 43856_2023_Article_294.nxml--Unnamed_2
Caption: that generates better performance: backward feature elimination followed by exhaustive feature selection (See Table **3**)  Input disease biomarkers for machine learningSTK11TGM3UCHL1UGP2VASPpCLDN14

Genes (5): RPS4X SLC22A13 RALA SAA4 PGM2
Column: 43856_2023_Article_294.nxml--Unnamed_3
Caption: that generates better performance: backward feature elimination followed by exhaustive feature selection (See Table **3**)  Input disease biomarkers for machine learningSTK11TGM3UCHL1UGP2VASPpCLDN14

Genes (5): UGP2 TGM3 UCHL1 VASP STK11
Column: 43856_2023_Article_294.nxml--Unnamed_4
Caption: that generates better performance: backward feature elimination followed by exhaustive feature selection (See Table **3**)  Input disease biomarkers for machine learningSTK11TGM3UCHL1UGP2VASPpCLDN14

Paper: PMC10172329
